Paper: PMC3833259
Gene lists read by software from the paper's tables and supplementary files (Rummagene). Names were converted to human gene symbols, whatever the organism studied; row order is not kept.

Column: v1.xml-Table_1-Gene
Genes (16): ALS2, APOE, APP, ATP13A2, GRN, HTT, LRRK2, MAPT, PARK7, PINK1, PRKN, PRNP, PSEN1, PSEN2, SNCA, SOD1
